Paper: PMC12368539
Gene lists read by software from the paper's tables and supplementary files (Rummagene). Names were converted to human gene symbols, whatever the organism studied; row order is not kept.

Column: 1672-9145-2025-57-8-1260.nxml--Gene
Genes (6): RRM1, SLC7A11, SCD, GPX4, NCOA6, ACSL4
